Paper: PMC1971062
Gene lists read by software from the paper's tables and supplementary files (Rummagene). Names were converted to human gene symbols, whatever the organism studied; row order is not kept.

Column: 1471-2148-7-113.nxml--Unnamed_0
Caption: genes in human, rat, zebrafish, frog (Xenopus tropicalis) and bird (Gallus gallus) genomes (Table **7**)  List of cloned and predicted genes utilized for analysis of synteny and phylogeny of the extended β subunit gene family in vertebratesGeneSCN1BSCN2BSCN3BSCN4B.1SCN4B.2MPZMPZL1 isoAEVA1EVA1-likePSMC4FBLAPOA1
Genes (8): APOA1, FBL, MPZ, MPZL2, PSMC4, SCN1B, SCN2B, SCN3B
